Paper: PMC11250841
Gene lists read by software from the paper's tables and supplementary files (Rummagene). Names were converted to human gene symbols, whatever the organism studied; row order is not kept.

Column: 44321_2024_Article_85.nxml-Table_1-Gene
Genes (6): FLG, GAPDH, KRT10, KRT14, KRT5, TSLP

Column: 44321_2024_85_MOESM1_ESM.pdf-2-Atom
Genes (8): C12orf57, C2, C3, C4A, C5, C6, C7, C9

Column: 44321_2024_85_MOESM1_ESM.pdf-2-Atom_2
Genes (5): C12orf57, C5, C6, C7, C9

Column: 44321_2024_85_MOESM1_ESM.pdf-3-Atom_x; 44321_2024_85_MOESM1_ESM.pdf-3-y
Genes (14): APBB3, CCDC71, CDH19, CLDN16, FHIP2B, HES1, HPS6, KMT5C, KRT4, LRIF1, LRRC8D, MED1, WNT3, ZNF189

Column: 44321_2024_85_MOESM1_ESM.pdf-4-ENSEMBLID; 44321_2024_85_MOESM1_ESM.pdf-4-Symbol
Genes (6): ARHGAP8, INTS5, ITPRIPL2, TSPYL5, UTP14C, ZNF229

Column: 44321_2024_85_MOESM1_ESM.pdf-5-ENSEMBLID; 44321_2024_85_MOESM1_ESM.pdf-5-Symbol
Genes (17): ANGPTL2, ASNS, C11orf65, CAPN9, EPPIN, ETV2, F5, FLG2, HEPHL1, PHGDH, PLA2G3, RBBP8NL, RCOR2, S100A4, SLC6A8, SLC9A4, TNS1

Column: 44321_2024_85_MOESM1_ESM.pdf-10-Fig_6C_3D_Immunocompetent_skin_tissue_models_Cytokines_expression
Genes (7): IL13, IL2, IL22, IL4, IL5, IL9, TSLP
